Source: Rummagene, which extracts columns of genes from supplementary tables. Genes are given as human symbols even where the study used another organism, and not in the table's order.

Genes (10): SUPT20H POLR3G MIEN1 CKLF POLR3E TBL1XR1 CDK5RAP1 CD82 POLR3F NUCLEOLIN
Column: 12911_2020_Article_1155.nxml--Cij
Caption: Firstly, converting the uncertain linguistic evaluation information into trapezoidal fuzzy numbers based on Eq. (**6**)  AP, AE, P, E and Gaps of sub-indicatorsC11C12C13C14C21C22C23C31C32C33C34C35C36C37C38C39C41C42C43

Paper: PMC7301990
